Paper: PMC13761183
Gene lists read by software from the paper's tables and supplementary files (Rummagene). Names were converted to human gene symbols, whatever the organism studied; row order is not kept.

Column: v1.xml-Table_6-Observed_Variable
Genes (12): C12orf57, C2, C3, C4A, C5, C6, C7, C9, CD80, ENPP3, PLEKHM1, SUPT20H
